Source: Rummagene, which extracts columns of genes from supplementary tables. Genes are given as human symbols even where the study used another organism, and not in the table's order.

Genes (1922): DSC2, NHLH2, PTGER4, PKIG, BGN, NTNG1, MYL2, DUSP23, TRPV6, LRRC69, IRAK3, QSER1, EXOC3L1, GALNT12, FBLN2, SCRT1, GPI, HHIP, MC1R, TMEM259, ENG, SLC2A6, HUNK, IKBKE, PAPSS2, SLC22A3, HSPG2, ZFHX4, COL25A1, CYB5R1, PDE8B, MLN, WFIKKN2, CCN2, SPACA6, SALL3, TMEM132A, IGFBP3, KLHL13, TLR7, DNAJC15, ZBTB1, ZEB1, GADD45B, TYRO3, TNNT1, MICAL2, TSPAN4, ADGRL4, PALMD, ST6GALNAC6, UNC79, PDE7B, TRIB1, PLD1, YPEL1, OAS3, AVPR1B, FBXL22, ABI3, FSTL3, GMFG, SFMBT2, TMEM40, NACC2, CFAP74, ZSCAN23, P2RX6, TMEM255A, ELF4, KIF19, LAMP3, TCEANC, GPR183, SLX1A, AFAP1L1, EGR3, ASB2, HOMER2, IRAK2, PROCR, MYOM2, MMP9, NPAS1, LAMA2, CTRL, PLPPR4, CD22, IFITM3, TINAGL1, DNAAF1, SLC7A3, SLCO1C1, TMEM204, ITM2A, AP1S3, TMDD1, RAB43, SLAMF8, ADAT2, WDR86, ARPC1B, RTL1, NCAM1, COL4A2, MAFK, MYH7, CHRNE, DOCK8, SHOX2, MXRA5, TFCP2, WDR49, CLEC4M, RAB3A, MROH5, ACTA1, RAB19, SIGLEC9, DLC1, TNFRSF8, ANO5, TAP1, SCARF2, CASS4, LIF, H2BW2, MCC, MTHFD1, MSL3B, CAVIN2, MYO1A, RELN, SLC66A3, H2BC18, SMTN, DGKB, TRIM8, FPGT, CPT1A, PHLDB3, ARHGAP36, PANK4, LPA, LYAR, CHRNB4, TDO2, WNT8B, ST8SIA2, MAFB, EYA4, FAM13C, FES, S100A2, SDK1, IL17D, ARC, CRYGN, FLT1, NELL1, CFAP119, CRB2, CSRNP1, RHOB, TRIM69, H2BC10, CXorf65, IER5L, FRMPD1, HRK, MCMDC2, PPM1L, TRPC5OS, ZNF483, CCL2, NFE2L3, DDIT4L, ADH1B, TBXA2R, CD93, TGFBI, LMO2, ZNF106, NLRP1, ADAM12, PXDC1, RNF144B, GPR4, DRP2, RBM39, SLC2A3, SRGAP3, SAMD11, CLVS2, TNFSF10, KSR1, UNC5A, IGFBP7, PRKX, CCIN, MMRN2, BTBD19, KRTAP3-2, DDX39B, GAR1, SFXN5, YPEL5, NRGN, KCNQ1, FAHD2B, NAB2, TGFB3, FLT4, STK26, GSTA1, CLDN5, HMCN2, DIPK1A, PPT2, RGS3, ZBTB10, HOXB9, TMEM178A, HOXD1, TMEM217, STK17B, LCP1, ADAP2, AIF1, PDK4, IRF1, OSMR, DUSP16, SYNC, WSCD1, GDF6, BLCAP, C1S, TLE2, RBM7, SH2D4A, CBLN1, CCNP, TRADD, MMP23B, PLEKHG3, ADRA2B, SPDYE17, PLN, LPCAT2, SLC41A2, ARAP3, WDR81, FBXL3, KAT2B, ALX4, SIX5, MYLK, TRIM4, COL24A1, TAPBP, NPR3, PHLDA2, FCRLA, CARMIL2, PALS1, SVIL, ATP8B3, TIPE1, TAC3, CBLN2, GJA3, NEUROG2, RBP7, MXD4, CXCL8, TOR1AIP1, RERG, IGLON5, SYNPO, PLXND1, CDCP1, SLC38A5, BCL11B, LBH, ZNF311, FAM20C, ARAP2, ARHGEF2, SEMA4C, PCDH11X, DCC, HOXC11, ECSCR, TMEM177, RTN4RL2, CPEB1, RAPGEF3, BMP5, JPH1, HAPLN3, THSD4, ALS2CL, SLC35F3, COL4A1, RPL12, IFITM1, APOC1, SLC6A5, PDE6B, CYP2J2, KCNMB1, ABLIM3, SPMIP1, PRKAA2, CAMKV, SDC2, ZNF536, MMP7, IL4I1, MAB21L2, LRRC10B, C11orf71, SEMA3G, TOX, NFKBIZ, MEF2C, STAT1, TCIRG1, PRND, ZNF221, KLF10, FLVCR2, GLT1D1, DOCK10, H2BC21, ITGA1, TIMM9, WNK4, ACAN, NKAIN2, MRC2, FRAT2, DIPK2B, SULF2, SLC38A10, LRRN1, MSRB3, ZNF248, LY6H, SNRPE, DUSP1, TNXB, VSIG2, CLCN1, LIMS1, ADGRG2, FGF9, LCNL1, GBP2, CKS2, SCRT2, ADAMTSL4, AUTS2, PLEKHG6, CLPTM1L, KRT25, FABP3, FHL2, BEST3, C2CD4B, PRDM12, H2BC14, RTN4IP1, ISOC1, SEPTIN5, CBX6, RBM20, IL12RB2, CLTB, TDRD5, AKAP5, SYTL3, CAMK2A, BTNL9, H2AJ, HOXC5, MYH4, FBP2, FOSL2, TM4SF1, TRPC4, CAV1, SYNJ2, EGFL6, SIRPB2, PIEZO1, ESM1, TNNT2, WDR44, TCF4, SP140L, TMEM178B, APOBEC3D, ARHGEF17, KRT81, SOWAHB, FAM9B, ZNF438, POU3F4, INHBE, FPGT-TNNI3K, H2BC11, CBFA2T3, CMKLR1, KIAA1549, ADAMTS17, IL6R, BTN3A1, NRARP, PPP1R13L, C8orf58, MYH3, ZFP36L2, CCDC177, PPP1R17, SLC16A1, CD226, ICAM1, IGSF22, TMEM150C, LGR5, CEBPB, SCNN1B, INF2, CHST11, CLXN, C3, SRRM4, IER3, CASP4, DEPDC7, CITED2, TACR3, SHE, CETP, CAVIN3, LOC102724200, APELA, LOC122455342, C3orf52, CXCL5, NYAP2, FLRT1, KIF24, NECTIN2, IL7R, GXYLT2, CLDN15, MROH1, PLEK2, CALY, NHSL1, GRIN1, DPT, RSPH10B, AKAP6, GRIA2, RNASE7, HEXIM1, NUAK2, SEPTIN6, C10orf90, ABCC6, FOXH1, ANGPT1, LYN, SORBS1, SLC30A1, SCD, MYH2, PROSER2, MRAP2, CSGALNACT1, NRP1, SPON2, ANXA6, TGM2, FRMD1, FLOT1, NIPAL4, DLL4, DUSP10, TM4SF18, FBLN5, SOX18, TLN2, HNRNPH1, PEG10, PLXNA2, B2M, RUNX2, NECAB1, A2M, C9orf153, ENO2, NRG1, WNT2B, PCDHA5, VAMP5, MTCL3, KIAA1549L, LOC112694756, SESN2, EPPK1, TNFAIP3, PECAM1, GASK1B, CCM2L, MEST, TGFB2, H2BC9, TMTC1, MUC6, SLC27A6, NPNT, COMTD1, ANXA2R, SEPTIN3, PRRX1, KLHL31, CCDC33, SLFN12, PDE1C, LPAR4, CARD10, CDKN1B, APOA1, DOCK5, EPHB6, SQSTM1, FILIP1, SP6, SPHK1, LSS, ID4, EPHA2, QDPR, SETBP1, PTH1R, ELP3, NRG4, ITGB6, KDR, HNRNPA1L3, MST1, CAVIN1, ACTG2, KCNJ2, PDK1, SACK1G, PRRG3, SDS, AKR1C2, PI15, VEGFA, ARFGEF3, SLC15A1, STAC, CCR10, NHERF2, LHX6, FOSB, CSPG5, ZNF138, FOS, SLF2, MAGEL2, EPCIP, KMO, C7, NRM, IGF1, FOXD1, TMEM97, MYRIP, SMAD6, SYTL5, SYNPO2, TBXAS1, KLHL30, PSD, FOXN4, RACK1, RPS11, TLCD3B, SQOR, SUN2, UBTD1, PPME1, TRPC5, H2AC13, ACTA2, MYLK4, FAM124B, C20orf204, BCL2L2-PABPN1, ETS1, PPP2R2B, KLHL29, OLIG3, RIPOR1, CDA, MAP3K3, LSM2, SNAI2, GCLM, ATP1A2, REEP1, S1PR1, CLEC14A, TMC7, GEM, SYN2, TFPI, HTR2A, KLF6, AKR1C1, NOTCH4, MYH6, RGS10, ZNF77, STMN2, RYR3, LRP5, NPW, SLC16A14, FUT6, EGR2, CALN1, CENPVL3, LEFTY1, PRR3, RFPL2, CLCN5, CDH5, TRIM75, CACNG7, PIM3, KIF5C, PTCHD1, CDIPT, RHBDL3, EGFL7, C14orf132, MCUB, RELT, CDH23, RBMS1, SV2B, CTCFL, POU3F2, TRNP1, CNTFR, GABRQ, CDR2, PTGES3L, PKD1, CDH20, C1orf105, GNAT3, EPHX4, GJA4, LRRC4, BORCS7, RBFOX2, ANO1, MGAT4C, ATAT1, SERPINE1, THBS1, PADI2, NFKBIA, ERRFI1, NME3, PIK3IP1, CSPG4, DDIAS, ZNF732, USHBP1, CAV2, CACFD1, LY6E, WFDC1, TGFB1, NIN, SOX7, TUFT1, CRTAC1, ZNF488, H2BC13, ELAVL4, GATA5, SAMD9L, PDLIM2, IHH, SIPA1, SNED1, RNASEH2C, IRF9, HSD11B2, ITGA3, USP13, UBALD2, CNN1, SH3BP5, PTGDR2, LRRC38, GIMAP1, GPRC5B, ZNF239, RCSD1, BMP6, BOK, DCLK1, TMEM225B, MXRA8, ZNF560, TMEM278, MAP3K8, TSPAN2, LRRN3, REPS2, C11orf96, NEFL, LAMC3, SLC38A1, RASGRP3, ALDH1B1, MAMSTR, GRK3, CCBE1, DEPP1, ELAPOR1, PAG1, ADAM15, PCDH10, S100A6, NAGS, RPS27, METRNL, H3C3, FILIP1L, MGP, PARD6G, OSBPL6, ATP2B3, AGTR1, C2, CRIM1, HHEX, TSPOAP1, MACF1, ORC1, DDN, EFNA3, PNMA1, CXCL6, CNOT6L, POTEE, CENPF, GOT1, S1PR5, F3, INA, DCHS2, MYO1E, UBD, STYXL2, DAPL1, MCL1, COQ10B, STK10, EPB41L3, SERPINI1, AQP3, MINAR1, UTF1, ZNF462, RPL7A, LIFR, SLC8A2, OLFM4, LTBR, HOXD11, RBFOX1, SCAND1, NHLH1, BMPER, BATF3, SPOCD1, GATA6, SPARCL1, TRIM27, NTRK2, SFRP2, PTPRB, TAL1, CNTNAP1, ATP1A3, EPOR, CHN2, GLIPR1, EYA1, UNC5B, FADS6, ADORA2A, TMEM64, TSPAN7, GMPR, SERPINB8, FOXD4L5, XKR7, CRHR2, CDH8, AJUBA, LAMA5, SOST, ALDOA, CSRP1, KYAT1, S100B, CHRDL1, MAMLD1, HBEGF, PKDREJ, DISP1, ONECUT1, POLA2, EEF1G, GPR156, FMN1, CNGA3, GP1BB, PRKAB2, RPL38, UCP2, MYCT1, KLRB1, MBNL2, GRIK5, OLR1, NBEA, ID1, COLGALT2, ARMCX2, AMPH, C10orf71, E2F8, CTRB1, ID3, SLITRK6, ATP2A3, SERINC1, POLA1, ALDH1A3, MYOCD, TSHZ3, DLL3, VSTM4, HCAR1, TNFRSF10D, RASIP1, LRG1, CCDC159, PLP1, ABCA4, RPL27, FIGNL1, SHFL, SORBS3, NRN1, EFNB1, ADAM7, PLAC8, ZFP62, FOXN1, BTNL2, IGFBP1, TRPM5, ABCG2, TMEM35A, MAF, GFRA1, MNMIP1, MYPN, JAM2, FGFBP3, SGCD, CGREF1, CLIC5, ZFP36, LAMB4, H4C5, GIMAP8, SETD7, TUBA4A, KCNQ4, NAT8, UBALD1, MAST1, TMSB15B, KRT7, COL13A1, ACTN1, ZFP3, NEDD9, CDK15, PIK3CG, EGR1, SMCO3, SEPTIN4, FBXO10, PGF, IGFBP4, SOX21, SLC17A9, STAB1, PENK, SH2D3C, SMOC2, THBD, TBC1D30, PRRT1, DMD, TCF23, ACAT2, FOXC1, INKA2, RNF157, RDH12, SCN3A, EIF2S3, FAN1, PIK3C2B, CPB1, NEUROG1, DCBLD2, HGF, PCDHGA9, STEAP1B, EPDR1, PDE3A, MCF2, SNTB1, HTRA1, ERBB3, CNTNAP5, FRS2, SDK2, LTBP4, RAB9B, KCNA5, ZNF616, ARHGEF15, KCNQ3, PYGL, TMPRSS15, GDF5, IFI27L1, SKIL, SERPIND1, GJA5, TUBB2B, DBX1, WT1, SKA3, SLC52A2, MYH8, AMIGO1, MYOM3, ASB4, CRABP1, NNMT, TREH, BCL11A, ITGB1BP2, CDK5R1, MAS1, GNL1, ANGPTL3, FBLN7, MAPK4, TEKTIP1, TCEAL7, BNC2, ZNF85, PRL, CRYAB, GSG1L, TMEM252, NAV2, TST, DNMBP, KCNH5, OR7A5, SERPINF1, CEACAM16, ARHGEF6, WHR1, NSG1, BMX, PLAU, PKIA, TBX15, SLC6A6, GPM6B, TAC1, CRACDL, CPXM1, UNC5C, DPYSL5, CTNNA3, GABRE, JAM3, CHI3L1, GATA3, CACNA1E, KLKB1, HRG, DNAJB9, IER2, LYPD6, CACNG5, POLD4, NFKBIE, EN1, AQP7, BRINP2, SPOCK2, MAP1A, APOO, GABPB2, HCN1, EXOC3L2, FGF1, DRD4, CCDC187, PRPH2, DIO2, MAP3K11, HEPACAM, C3orf70, DOCK3, CFAP107, NRIP2, CNTN1, CELF5, NCAM2, S100A13, TRAPPC2, NAV3, PTGS2, FAIM2, SGK1, SELENOF, BTG2, PPM1D, SMAD7, SPHKAP, CXCL2, B3GALT2, COL22A1, TNFSF4, GLRA2, IFITM10, SERINC2, KCNH2, BST2, GIMAP4, TCIM, P3H2, BDH1, ALOX15, ANKRD44, NEFM, FBXL14, CLVS1, OPCML, PLEKHH3, ATP2B1, LOXL1, COA7, INTS9, ALG10B, GOLGA8M, VMP1, LAYN, TMEM108, GABRA3, NIBAN2, HLA-B, ANXA2, RXRG, CD151, NPPB, GCSAM, CATIP, IRF8, EPSTI1, PPP1R3A, CDON, RYR2, GRIP2, CAPN6, CLCN4, THSD1, ADGRV1, NR2F6, PPM1E, ADAP1, C1QL1, RALGPS2, CNNM1, COQ3, KCNN3, ABCC3, NR5A2, DHH, ANK2, F13A1, PRSS12, SOWAHC, NXPH2, PLCD3, MYF6, MYBPC2, DSP, RPS24, FIGNL2, SLC2A4, JAK3, SLITRK3, PCDH19, SCN5A, CHRNA6, PRR16, PLA2G15, CDC20B, TMEM196, CLEC3B, AKNAD1, TUBA8, FOLH1, THBS2, RPL14, PRSS23, ENDOD1, GNAL, FRMD8, FRMD3, AGTR2, IL1R1, ZBTB7C, BIRC3, TRPV2, HTR6, NCCRP1, ZNF804A, PGAP4, NPHS1, PROX1, HS6ST1, ZIC4, PCDH8, SOBP, TNNC2, EDA2R, COBL, PRKCB, KCNJ11, CXCL10, SCARA5, NLRC5, KIF1A, GPSM3, FAM131B, CAPS, TEX2, LILRA6, PELO, HAPLN2, CUX2, PARP12, CXCL12, H2BC26, SCN4A, TUBA1A, LHX5, NENF, WFIKKN1, CD163L1, ELAVL2, SNCG, SH3RF2, ARMH4, FCMR, TCEA3, DIAPH3, OR1I1, EPHA4, PAK3, BTBD17, P2RY14, CARD6, ATF3, LASP1NB, TUB, SOX17, NPHS2, PLCL1, DUSP2, INSM1, CEBPD, EPAS1, GAB3, ABO, PLVAP, SPOCK1, FSD2, GAS6, SOCS3, TENM1, LAPTM5, HACL2, LATS2, CCL8, SMTNL1, ATP6V0B, TIPARP, LGI2, PHLDA3, PTPN7, FAM78A, NPTX1, AXDND1, CBLN4, L1TD1, RPS15A, PCSK2, EOGT, RGS8, MMP14, TMEM266, PGA5, ISM1, PRRT2, MAMDC2, CCDC85C, SLC3A2, SLC29A2, HAP1, ROBO4, GRID2, GRIN2C, RPL11, DYNLT4, NEUROD4, KCNB2, WIF1, C9orf152, SH3GL3, AMHR2, INHBA, ROM1, TXLNB, LRRC32, S100A3, NCAN, PGM5, AADAC, TLL1, EMILIN3, TRIM63, CTNNAL1, CELF3, BMP2, ADPRM, ITPRIPL1, CAP2, LRRIQ3, RFX7, ZFTA, GPR176, EYA2, H4C13, GADD45A, SCUBE1, SH3BGR, SCARF1, HBP1, DNAH17, DENND1B, ITIH5, CLDN8, TPPP3, TRIM11, STPG3, KRT86, LRRC36, PFDN2, ARHGEF26, SLC25A53, APOBEC3G, IL1A, SFXN2, MRO, TRIM47, GRK5, CREG2, CDC42EP1, DDR1, DRGX, CHSY3, POLR3E, MAGED4, DMRTA1, VSTM5, CPA6, SERPINB9, APLN, RNF19A, CNTN2, TP63, SLX1B, SH2D3A, ACVRL1, CLEC1B, RNASE1, KCNK2, TP53I11, DNAJB13, DNAJB4, TMC8, OLFM3, CHST7, MTURN, FAM174A, RASGEF1B, CD69, CAVIN4, NCOA1, TSPAN5, CALHM5, AOC3, FBLIM1, BAIAP2, H1-1, FAM162B, KCTD11, RPL36A, INHBB, HRC, BDNF, RPL31, FOXC2, NAIP, GABRA5, SYTL1, GBA1, SLC5A10, KCNE5, NOTCH2NLC, CFAP161, CRIP2, PLAAT1, ELAVL3, FGD4, KLHL6, DLX2, RIOX2, ECRG4, PIK3R6, SPATA2L, TEAD4, HOPX, NSF, SLC5A7, PAPPA2, PEX5L, C2CD4C, PDE4A, SERTM1, TJP1, SNCAIP, ANKFN1, RPL36A-HNRNPH2, DSCAML1, GNAZ, ENKD1, VLDLR, ITGB3, ANXA1, PAX7, LRATD1, NIPSNAP3B, CAPN12, CACNG1, TAGLN, SEMA6A, ASPN, FAM240C, TNFSF18, KCP, ZNF280C, CEP128, IQGAP2, SSPN, ACTN4, MRGPRF, PARP10, ITGAV, GRAP, TMEM54, BMP7, DUSP8, CILP2, SORCS3, IFFO2, PPP1R16B, FAM229A, NUDT4B, ITIH3, MAP6, FOXL1, GGT6, TCF21, CDH7, LY6G5B, ZCCHC18, NETO1, RILP, SHC1, B3GNT4, FNDC1, PLEKHG7, SOX5, IL13RA1, SBSPON, ADORA2B, SPARC, MAGT1, SH2B3, NEXN, ABAT, TIE1, TNIK, H3C12, PCYT1B, FOXS1, CHODL, ARHGAP29, TRIM45, AGRN, CPAMD8, EPHB3, EML3, ITGA11, WWC2, ADM, CCDC74A, RSPH4A, LRIG1, PLSCR1, PPP1R16A, CHRM2, MLXIP, STON1-GTF2A1L, NDNF, FURIN, NSG2, ERO1B, MAP3K5, SYCE2, PGA4, HELZ2, ZNF555, CXXC5, ANGPTL6, PGM1, LAMB2, TMEM184A, TGFBR3, SPX, PARP16, RSPO4, PCDHGA8, ANKRD29, NACA, IL3RA, CDO1, KRT8, ANGPTL4, PRDM1, LCA5, RBMS3, GAD1, LMO7, CD247, PARM1, RELB, INPP4B, PAX9, MLKL, KCNMA1, CCN3, KLK6, MAFG, ST18, RPL29, PCDH17, ABCA1, SIRT2, HMGCS2, MAPK11, SLIT1, TTF2, TMOD1, UPP1, C7orf33, DUSP5, H2BC8, TNS2, CKM, ADGRG5, SLC26A7, BNC1, CSF2RB, HIPK3, SHMT1, MYT1, NTRK3, MAGI2, SYDE1, SLC22A23, VSIR, ZNF57, ST6GALNAC3, ST3GAL6, PDE1A, TCEAL5, ARRB1, SPSB1, SRPX2, BCL6B, RIPPLY1, CDKN2B, DMBT1, ALKBH2, ARHGDIB, RASL11A, TNNI2, OVGP1, LIMS4, FOXD2, STOX2, KIRREL2, DAAM1, HLX, CRACR2A, CYGB, GPR68, CHAT, TCTA, PCOLCE2, MLIP, IRF7, CPE, KRT18, PPP1R3B, RASAL1, SEMA3B, ABCF2-H2BK1, ZNF736, HS3ST3B1, WNT3A, PDGFB, STT3B, MLLT3, RPL27A, SLC10A3, C17orf107, IRS2, CELF2, LIMK2, KCND3, IQCJ, NELL2, RPS4X, MAG, ABTB1, RPL32, BMERB1, CHRNB1, CARTPT, IL6ST, PHETA1, TRPA1, ZNF524, TESC, ZIC2, SOX13, INSYN1, RPL10, MYH7B, SOHLH2, MAP2, IL11, GRAMD1B, SERTAD1, TSPAN8, LRRC8A, MARCO, RPS18, DOCK4, SLIT3, FIBCD1, LONRF2, ADCY4, POTEF, PRX, CACNA2D1, LAMB3, TRIB2, NHS, CCN1, MYOT, ZNF454, PDE2A, TMEM87A, DAPP1, CFAP45, PRMT6, GFRAL, GFRA3, CYP24A1, STUM, CD40, SEMA3D, DPF3, HNRNPA1, NEIL3, VASH2, PER3, CADM3, HAS1, CIMAP1B, AMOT, ZNF680, PTP4A3, MYOM1, TLX3, PHKA1, NR1D2, TANC2, PCDHA11, PIP4K2A, ADD2, NEDD4L, RIMS3, KIRREL1, PTPRQ, DOK4, VARS1, LOC728392, SERTM2, LASP1, ADGRG6, DCUN1D3, CREBRF, PODXL, TMEM200B, CD34, ZNF280B, PSTPIP2, CSF1, KCTD12, PTN, ZC3H12A, MPC1, CPLX2, TNFRSF4, XPO4, MOCOS, ST3GAL1, WNT16, NOX4, ITPRID2, EXPH5, LMOD3, CBX4, LRRC8C, FAM24B, EVA1B, INAFM1, DACT2, NOS3, CD109, IQSEC3, ADRA1D, PRDM6, HPSE2, RET, ZNF607, ERF, SEMA7A, HAS2, NPIPB13, NR5A1, GIMAP6, ACTN2, BDKRB2, MCAM, CDC14A, KERA, SCNN1D, TENT5C, PHACTR1, RYBP, HIP1, VWF, BLID, ROPN1L, RASGRP2, RIMKLA, ABLIM2, ZFHX3, FJX1, LRRC61, COL19A1, OTUB2, RPL6, GABRB3, HECW2, NT5E, NCALD, SLC6A4, NEB, B3GNT2, GRIK2, JDP2, GRIN3B, KLHDC8B, PELI1, GNAO1, ARK2C, MAFF, ERAP2, COL15A1, RTL9, ESAM, BST1, TNFRSF1B, CHRD, C16orf89, LRRTM3, DSC1, LRRC3B, MAP3K12, HPGD, TTC3, MYF5, H2BC15, GNG13, THSD7A, VWA3A, LEFTY2, SERPINB1, RRAGD, PPP1R3C, MID1, TET1, CSRP3, MDGA2, ASCL1, COXFA4L2, VEGFC, CPZ, CDCA7, USP11, FOXB1, ZNF619, MIA, ST6GALNAC2, EIF3L, BCAR1, SHH, OLFM1, HIVEP3, B3GAT3, F2R, GABBR2, KISS1R, JAZF1, TAGLN3, P2RX3, HEPHL1, PTPRO, KANK4, COL6A6, SLCO2B1, NLRC3, ZIC3, MYH11, SCN3B, MYL1, MYMK, TMEM182, LRRC73, AHNAK2, FBXL8, LPAR5, IL34, CXCL1, CASZ1, NFIB, SLC18A3, SLCO1A2, ELL2, MYH13, FGF10, KBTBD13, GSAP, KANK3, ZNF883, TAFA1, ISG15, ANKRD65, HLA-A, PCDH1, ISL1, FBXO33, TENT5B, GULP1, HSBP1L1, CCDC136, SLC16A9, OTUD1, CDH13, TSSC4, PIEZO2, HES4, RAB31, TMEM151A, CDR2L, PDLIM1, EXOC3L4, EEF1A2, ICAM2, SLITRK1, MPPED2, IL33, C17orf78, SLC48A1, RASSF7, ZBTB46, SCG3, FCGBP, IGFBPL1, FDXR, DSCAM, ZNF283, RGS5, LRFN2, ENPEP, SHISAL1, FSTL4, TTLL7, H2BC7, JUNB, MATN3, EFNB2, TMEM131, SLC17A6, SPTB, NPR1, FHOD3, PLA2R1, TMEM131L, ZACN, SACS, KLHL38, SERINC5, ANOS1, CHRNA3, CREB5, ADH1C, PCDH12, PTPRZ1, POU4F1, CCL1, FBXL15, PACSIN1, FAM89A, SHANK3, GPRC5A, PKD2L1, MXD1, IFIT3, S100A1, CHST2, C4B, GDF10, ASB12, NR4A3, DCX, NEUROD1, DGKI, IL2RB, TNFRSF12A, SLC4A8, EDN1
Column: 41467_2023_43795_MOESM9_ESM.xlsx-Data_S7-Unnamed_2
Caption: batches. 6425 DEG were present in AGTR1-/- relative to IC (Supplemental Data S1), and 2,**7**  Supplementary Data 7

Paper: PMC10710424 (part 2 of 3)
